Source: Rummagene, which extracts columns of genes from supplementary tables. Genes are given as human symbols even where the study used another organism, and not in the table's order.

Genes (387): VIM WNT3 TRIM47 LEFTY1 GUCY1B1 CREB5 RGPD2 NOTUM CRYGD TGFB2 SEMA3C FZD5 SH2B3 FOXC2 VLDLR APLP1 RASGEF1B DEPDC7 TTC39B STYK1 GALNT3 BST2 FAT4 FOSL1 GRAMD1C STOX2 CRYBG3 IDO1 LDLRAD4 PGM2L1 PHLDA3 ME1 PGPEP1 SMARCA2 S100A10 SLC22A3 ARFGEF3 ADAM19 CASP10 GDF15 HEG1 TIMP4 RIMKLA FGF4 LPAR6 FGF8 ICA1L C1QL1 ZNF770 FOSL2 PRUNE2 RHOH EPAS1 NBL1 KLK1 HYCC1 NETO2 FAM43B MT1H MT1M SMIM24 CMKLR1 SPATA18 TMEM154 MKX INHBE C4orf51 ADAMTS4 MAPK15 PSAT1 DTX3L TAP1 FKBP14 NHSL1 BMP4 BCL3 SSTR1 CARS1 KITLG NABP1 TCF24 ABHD12B TBC1D23 NODAL GRIA1 PLAAT3 NOCT PAX5 ITGB5 CORO2A H2AC6 CCDC88B PI15 SCNN1B ERVH48-1 COL2A1 HEYL MGAT4C GAL3ST4 SERPINE1 GDNF TFCP2L1 RASL12 NEB SAMD4A COL16A1 RYR1 GNB3 PCDH7 CHMP4C EXOC3L2 SLC16A3 CA4 CGAS ATRNL1 ZNF761 TBC1D8B CDKN1A RUNX3 OPTN PPP1R16B TRIM14 SESN2 IQSEC3 CHD5 DDIT4 TLCD2 GNG11 LPCAT2 HEY1 C3 VAT1L RASSF4 ATP1A2 PLK2 DST ANGPT1 SLC4A11 STMN2 CD109 GNA14 DRAM1 S100A11 RPL22L1 IQSEC2 COL6A3 SH3PXD2A DENND2C SPRY1 LAMC3 CHAC1 RNF152 NLRP2 IL6R CCDC169 HNMT TIGAR PCK2 PRODH ENC1 ZFYVE28 ARHGAP9 RYR2 SCARF1 CCDC80 ARSL BACH2 MT1G COL12A1 AFAP1L2 NRP2 DACT1 ATCAY EMP3 GALNT10 DLG2 MYOF FOXB1 SLFN5 PDE4A MFAP4 TNMD MAP1B PROCR NEURL1B HERC5 CAVIN3 SLC24A2 CXCL5 UAP1L1 CACNA1I SMAD6 STOM TRIM6 DPPA5 MUC12 PTPRN PFKFB4 PPP1R3B COL5A2 THBS2 HHEX NIPAL1 PLOD2 GDA ACSBG1 MYO1F SIAH2 PALM3 ABCG2 RASGRP4 MYH2 SKOR2 MUC3A KCNK6 NTS PYGL HAPLN1 ADM2 PACSIN1 GALNT8 USP53 ARHGAP33 EBF2 JDP2 ZMAT3 HES2 RGPD5 MSC BHLHE40 JAZF1 BAG2 CAV2 GRPR MBOAT1 SP110 CCNA1 SLC7A11 TLE7 COL11A1 MYORG SLC30A3 FMN1 LCP1 LRRTM1 BTG2 ATP8B3 ADGRG6 CREB3L1 SYT2 FOXL2NB PITX2 HAS2 KLF4 SLC19A3 TRDN ZYG11A ZNF836 PARM1 NIBAN1 RBMS3 ADCY8 CALB1 PLXNA2 SLC5A3 FOXL2 SPON1 TACR3 DLC1 ZNF860 CD248 RAB43 CBR3 SCN1A COXFA4L2 SUSD3 COL13A1 CALD1 SLC17A9 PLAAT5 ARHGAP18 EEA1 S1PR5 SLC35G2 SBSPON CABYR NLRP7 NXPH4 ITIH5 ST3GAL1 TMEM63A SPP1 STAC2 BARX1 RGS16 CPNE4 SHROOM4 ZNF525 STC2 PINK1 CLMP FLNC TRPC4 LHX4 SLC7A5 MIXL1 NEDD4 COL4A4 AOC3 VEGFA C3orf52 ADAMTS12 STARD8 AQP4 PMEPA1 PLAU THRB GRIN2D ITGA5 ZIC1 EGFLAM PDZD2 PLBD1 NDRG1 QPCT BTNL9 NFIX CREB3L2 TUBB6 MT1E DPPA3 SSTR2 RCN3 STARD13 CDA RUNX1T1 EEIG2 SLC39A8 TNFRSF1B SRPX TEK CAV1 FREM1 ID1 MFAP3L MRC2 MECOM LEFTY2 BCL6B HCLS1 RTP1 IL15 STX1A MTHFD2 GDF3 MYSM1 DPPA2 MMP9 COL1A1 MET SYTL2 GAP43 C16orf54 CYP2B6 KCNN3 AMIGO2 ALDH1L2 ASNS PAPPA2 CASP8 MMP24 AASS GABRE PCSK9 DMBX1 ETS1 TRHDE MASP1 NFASC GATA2 MDGA1 LMCD1 SOHLH2 SLC16A7 PPFIA4 HS3ST3A1 FRMPD4
Column: ijbsv18p3562s4.xlsx-Sheet1-Table_S3_mRNAs_downregulated_by_rapamycin
Caption: Supplementary table 3  Click here for additional data file

Genes (308): CDA BCAR3 ARL4A NDUFAF8 LTC4S LAMA4 JOSD2 RNF182 LRIG1 PPP1R16B RHOB LNX1 ARID5A PEX39 SYCE1L DNPH1 CLDN11 SH2D3A MIXL1 MZT2A NUMA1 DYRK1B NDRG1 FZD10 LSM7 BCL6 CASTOR2 PRAC1 POLE4 LBH RGL1 EMX1 H1-10 EOMES S100A11 BLCAP DNLZ DMAC2L FXYD1 TNFSF10 NOP53 BCL3 PTMS KRT10 CLTB SH3BP5 TSHZ1 MAP1LC3A TOX3 FZD4 MRPL41 PTCH1 H3C12 HHEX POLR2L MYL7 OLFM1 F12 BTG1 GREM2 SHISA8 HOXB13 TNMD MT1A NIPAL1 GSC SORBS3 SCT OGFRL1 PPP1R35 SOX14 DUSP4 HEBP2 NRN1L LMBR1L FEZF1 SAT1 LHX4 GUCA1A PLEKHF1 MXI1 CDKN1C RNF208 GRK6 PGLS ZNF688 LPAR1 BCL7C SGK1 SKIDA1 LPAR3 GAS1 ABTB1 TNFRSF11A H3C8 GNG11 LY6H LYSMD4 EBF2 C1QL1 CAMK2N1 FHIP2A JUN NUDT1 NKX6-2 SELENOP CTDSP2 CLIP2 LIMD2 IFI16 LGALS7B LMO2 GCHFR ELOB OVOL2 SOCS1 ST3GAL6 GKAP1 CEBPD BAX TMEM256 CAVIN3 MCRIP1 CCDC152 EBF3 FGF16 BMP4 IER3 MIF4GD PIK3IP1 ERBB3 IL23A CCN1 STARD8 CITED2 REX1BD RHOH MICOS13 ARHGDIG PTGDS CAV1 APBB3 HAGH HEY1 SEPTIN1 CRIP1 CHRNA7 PIK3CD RILP HEY2 ERVH48-1 PITX2 PNMA6A SESN3 SFT2D2 FOXB1 MARCHF3 TRIM8 HNMT BHLHE41 SMAD3 BRD8 HPN CBX4 HPCAL1 NANOS3 USHBP1 RBP4 UBE2H TLE4 FGF10 CHCHD10 ZNF524 ETV5 IER5L CFH FAM43A ZNF358 IFT20 C11orf68 LYL1 GHRH DUSP15 SCX SHISA2 MARCHF8 GADD45B CDKN1B SIX3 TMEM134 PRRX2 GNA14 TBC1D8 F8A2 PCSK1 MPPED2 TCP11L2 CDK2AP2 MZT2B MOB3A PDE4B CHST7 KCTD10 H3C1 ALKBH7 C10orf95 NPDC1 JUND BNIP3 NRARP FOSL2 SULT1C4 FOXQ1 YPEL3 SMAD6 TTLL1 TP53INP1 GJC3 H4C11 ENHO ID4 POU3F4 FOXP2 ASCL2 FRAT2 PEX16 RPS2 TTC39C DGCR6 FOXC1 SRY SH3BGRL3 ROMO1 CST6 PDGFB ZFP57 CHIC2 USP53 MSMP CARD19 GRB7 GPX1 HSPB6 POLD4 SMDT1 INAFM1 PMAIP1 ERICH5 ANAPC11 PANX2 FOXD3 FOXD1 RIIAD1 PINK1 POLR2J RAB3IL1 ZNF821 METTL27 UTF1 OTUD1 FBXL16 BBS5 PHLDA1 EVA1B SSNA1 S100A6 BRICD5 HES1 SLC16A3 FOXP1 MPND FAAP20 H4C9 NICOL1 LKAAEAR1 SPMIP6 HPGD MACROD1 SMIM1 RBP5 TTC36 MTUS1 PCDH8 DLL1 KCNS3 TSGA10IP KLF3 PDK2 VMAC HAAO HEXIM2 ATP5F1D ZNF488 BIK ECHDC2 MYOZ1 GTF2IRD2B CASTOR1 COPS9 CFD PRR15 MSC CCDC167 FKBP8 GAB1 LRAT TMEM243 HMX2
Column: ijbsv18p3562s2.xlsx-Sheet1-Table_S1_mRNAs_upregulated_by_insulin_removal
Caption: Supplementary table 1  Click here for additional data file

Genes (178): NXPH2 PRKCB MACROH2A2 SOX21 SLC27A2 TET2 MCOLN3 WWOX GRM3 DMTN DPYSL5 TMEM88 SFRP1 PIEZO2 KCNJ2 BGN ARRDC4 GAS1 AK1 TBC1D9 AMOTL2 LMTK1 P2RY11 APELA OBI1 TEKTIP1 NMU TBX5 DPP6 FOXC1 CTNNA2 CDKN1C FZD1 WBP1 TMEM132E FST ARRDC3 PRR7 FIGNL2 CYP2U1 NPR1 RIPOR2 SOSTDC1 HS3ST5 NSG1 FBP1 PRRT3 MYCN INSM1 MDK LHFPL6 MMP17 ODC1 IER5L ICAM1 FGF12 TRNP1 SLC9B2 UBXN10 NOS1 ST6GALNAC5 VWC2 EFNB1 KDM4D FHOD3 LRAT VSTM2B KHDRBS2 FJX1 NRGN HMX2 ADM OLFML3 RETREG1 NPM2 TPSG1 YPEL4 DLGAP2 ZSWIM5 MFGE8 ASTN1 GADD45G PRICKLE1 ANO2 SORBS2 CRYL1 ZFP3 CDX4 FZD2 KCTD8 SYT4 C14orf39 HSD17B8 CA11 PCDHB12 ZSCAN16 CDH23 SLC24A3 ZNF441 MAFB SIX5 ZNF185 COL9A1 MLLT3 ARSG GPRIN2 UBXN11 MACROH2A1 PRTG NTN4 GRIK2 LXN SYNDIG1L GLIPR2 CCN1 DNAJC30 SYT6 DOK6 DUSP2 GOLT1A PCDHB16 TMEM26 TXNIP SOX1 RAB25 ARHGEF25 EGR1 NEUROG3 ADAMTS6 RND3 KRT7 SMOC2 LOXL1 ADAMTS10 HAP1 TIGD6 SARDH MAP2 PTPN5 PCYOX1L DUSP4 ZNF425 SCG5 WNT5B KCNK2 SHISA3 ADGRG1 SOX3 ZNF19 ACP2 SHISAL1 CENPVL3 PCLAF PCDHB11 FAM89B NPAS3 DPP7 GRIA4 TEDC1 CCN2 NLGN4X HAPLN3 SACK1H GABRB2 PYDC1 HMX1 GDPD2 CAPN2 CALCRL NR6A1 ID2 CPXM1 LINGO2 NKAIN4 SIX6 SDSL ZDHHC14 SNCG
Column: ijbsv18p3562s3.xlsx-Sheet1-Table_S2_mRNAs_upregulated_by_rapamycin
Caption: Supplementary table 2  Click here for additional data file

Paper: PMC9254461
